Gene lists read by software from the paper's tables and supplementary files (Rummagene). Names were converted to human gene symbols, whatever the organism studied; row order is not kept.

Genes (8): CYP1A2, CYP2A6, CYP2B6, CYP2C9, CYP2D6, CYP2E1, CYP3A4, CYP3A5
Column: ijms-26-02021.nxml-Table_1-CYPs

Paper: PMC11900268
